Paper: PMC8090348
Source: Rummagene, which extracts columns of genes from supplementary tables. Genes are given as human symbols even where the study used another organism, and not in the table's order.

Column: fphar-12-632757.nxml--Gene_name
Caption: In the proteomic analysis, 31 endogenous cannabinoid system-related proteins were detected in the VTA (**Table 1**)  Expression alterations of the endogenous cannabinoid system-related proteins in the VTA after chronic morphine exposureCNR1TRPV1PLCB1PLCB3PLCB4PLCD1PLCD4PLCG1PLCG2GDE1NAPEPLDSHIP1DAGLAALOX12 BCYP2C70CYP2D4CYP4F5FAAH1ABHD6ABHD12MGLLNAAAFABP5FABP7HSPA1AHSPA1LHSPA2HSPA4HSPA13HSPA14CNRIP1
Genes (27): ABHD12, ABHD6, CNR1, CNRIP1, DAGLA, FAAH, FABP5, FABP7, GDE1, HSPA13, HSPA14, HSPA1A, HSPA1L, HSPA2, HSPA4, INPP5D, MGLL, NAAA, NAPEPLD, PLCB1, PLCB3, PLCB4, PLCD1, PLCD4, PLCG1, PLCG2, TRPV1
